Paper: PMC5386818
Source: Rummagene, which extracts columns of genes from supplementary tables. Genes are given as human symbols even where the study used another organism, and not in the table's order.

Column: v1.xml-Table_2-Gene_Name
Genes (7): OGDH, STAU1, ENO1, GOT1, SLC1A5, MDH2, ENO3
